Paper: PMC5703878
Source: Rummagene, which extracts columns of genes from supplementary tables. Genes are given as human symbols even where the study used another organism, and not in the table's order.

Column: 41467_2017_1900_MOESM7_ESM.xlsx-Sheet1-Gene_names
Caption: Proteins identified by the RNF**4**  Supplementary Data 4
Genes (630): ITPRID2, SLTM, LETM1, ZMYND11, NSMCE1, CWF19L2, NCAPG2, PUF60, MBD1, TPR, ZMYM4, H1-2, PIAS2, ZNF436, ACIN1, ZFHX4, RAN, SMC5, ZNF644, CCAR1, PARP4, SCML2, MBD2, DPF2, VAMP3, VPS72, ZMYM3, NOLC1, ZNF280B, ZNF444, ZMYM1, ZHX1, SNRNP200, L3MBTL2, RALY, HSP90AB1, TASOR2, EPB41L2, ZNF189, CCT8, WDR5, ILF3, CWC27, TNPO1, ZNF710, U2SURP, CENPB, SMARCE1, RAD50, RNPS1, ZNF629, ZNF773, IK, NIFK, ZNF638, BEND3, ZBTB20, MSANTD4, ZZZ3, ZNF451, ZNF680, ZNF765, MACROH2A1, SAP18, MTA2, MAP1B, ERCC1, DDX21, PWWP2A, SAFB, EPB41L3, RBM25, SLU7, ZNF518A, THRAP3, ZC3H14, IRF2BPL, WDR12, ZBTB8A, BARD1, ZC3H13, LCOR, NSMCE2, ADAR, UTP11, ZNF646, CBX5, LSR, IRF2, NSUN2, SLF2, UBTF, SOD2, ETV6, LAS1L, PIAS3, RANBP1, DDX24, ZNF707, CAVIN2, MAFA, SSRP1, SYMPK, SLFN5, SMCHD1, ZNF592, XPC, MTREX, AGO2, CENPQ, ARID3A, MATR3, SUMO1, CCAR2, CHD9, ZC3H11A, THOC1, PCNA, RCOR1, BRD7, ZNF496, PSMD12, JUN, ZBTB6, SNRPD2, PHF12, HDGFL2, HMOX1, SMC1A, HMBOX1, DCLRE1B, RRP12, ZNF267, DHX9, TERF2IP, NOP2, SETDB1, ZBTB5, LMNB2, RSF1, TARDBP, ZBTB33, CUX1, DCLRE1A, TP53BP1, ANXA5, SUPT6H, MPHOSPH6, ANXA1, PCF11, EPC1, PRPF3, TCERG1, ZNF107, MAGEA12, PRP4K, MFAP1, ZNF417, ZBTB26, KCTD1, SLC25A3, ZNF551, UTP6, HDAC1, H1-0, SAFB2, ZMYM2, ZKSCAN1, RBM28, USP7, ZNF142, BRMS1L, CLPTM1, TDP2, PKM, RREB1, TNKS, EEF2, U2AF2, MRPL27, KRT18, TPX2, ADNP, WIZ, TERF2, XAGE1A, PLK2, PPP2R5D, COIL, ACTB, NHP2, DNAJB12, CASP8AP2, MFN2, VMA21, NACC1, RANGAP1, RANBP2, CACTIN, HNRNPUL1, ARL14EP, LEO1, MSANTD3, EIF3I, ZNF711, CDC5L, PHF10, ZNF280C, RBAK, SNW1, YEATS2, INTS4, POLR1G, ZBTB25, LARP7, RAI1, DDB1, SUMO3, SAP30, LAMC1, YLPM1, ZFP62, JUNB, HDX, MORC2, BRPF3, ZC3H18, LMNB1, KIF23, MAGED1, HCFC2, PARD3, KDM2B, ALKBH5, ZNF579, ZNF445, BAZ2A, ZBTB39, GTF2IRD1, RNF111, NOVA2, ATF7IP, MYC, ACTN1, BPTF, DTX3L, SP140L, CBX2, YBX1, ZKSCAN5, KIF4A, RNF216, RUVBL2, ZMYND8, ZKSCAN8, NUMA1, EPC2, MORC3, ZNF808, PROX1, QSOX2, RPS17, ZNF106, HDAC2, ZNF468, EP400, HSP90AA1, TRPS1, BAZ1A, ZCCHC8, PAF1, RLF, ZKSCAN2, DHX38, MBTD1, SLX4, VCP, FLNA, SCAF11, HSF1, CEBPZ, NUP153, DHFR, KAT6B, RAB18, DNAJC8, NAF1, KHDRBS1, H2AC21, XRCC5, CHAF1A, TAF1, ZBTB44, KDM5C, BCL11A, ZBTB21, NOP58, PRDM2, PBRM1, PML, ZCCHC7, POLR3F, SAP130, GPALPP1, CAVIN1, BLM, ZBTB17, SYNCRIP, ESRRA, CD2AP, DOCK10, TOP2A, MBIP, SMARCB1, TMX4, SRRM2, UBA2, ZFR, IGF2R, DDX60, CTCF, HERPUD1, TENT4B, FBN2, RPL10, HSPB1, ZNF687, MGA, RPL24, RAB3B, SMARCAD1, SMC6, AFG2A, BAZ1B, POGK, HSPA8, ZKSCAN4, ZBTB1, LARP1, ZNF337, PHF20L1, PPHLN1, SKIL, SUPT5H, DKC1, RRP15, PES1, ZNHIT6, RPLP1, PARP1, UTP18, SMARCA5, ZFHX3, PDCD11, SF3B2, MSL1, MECOM, TMED9, NCEH1, ING3, ZNF850, ZNF12, RPS3A, MRE11, SF3A1, GATAD2A, CBX1, RSL1D1, HSPA5, ZNF845, ZNF460, PIAS4, POLR2A, JUND, SPINDOC, HNRNPR, NFATC2IP, BEND7, NUCLEOLIN, SQSTM1, ZNF639, NSD3, CHD1, KCTD15, DDX60L, THOC3, ZNF532, EME1, RAD21, UTP3, NAT10, POLR3E, NFRKB, XRCC6, RMI1, SNIP1, ZNF326, RBM22, ERCC4, P4HA2, NFIL3, ZNF286A, POLR1A, ARID2, PIAS1, GTF2I, EXOSC10, EXT2, CDKN1A, ZNF227, HP1BP3, HNRNPC, ZNF800, ZHX2, MAFK, FAM111A, TOPORS, DAXX, ZBTB43, ZNF283, HNRNPK, RBM26, UTP15, BCLAF1, TAF5, SARNP, HNRNPD, EHMT1, RAD54L2, USP39, GATAD2B, DDX50, SMTN, SRRM1, SMARCA1, KANSL2, AHNAK, SLC12A2, TWSG1, BRD8, ZMAT2, CCT6A, TRIM33, TRIM24, KIAA1958, NSD2, MPHOSPH10, SREBF1, SLX4IP, MIS18BP1, SLC30A7, TCOF1, ZNF92, ZMYM5, SATB2, ZNF263, KHDRBS3, NSFL1C, EIF4A3, BRCA1, CDC73, MCM7, SMARCC2, RBM6, FGFRL1, RCOR3, UIMC1, ZNF462, ZNF597, NBN, SMARCA4, ARID4A, INO80, HNRNPA3, HNRNPA2B1, C14orf93, SP100, UBE2I, SLC25A4, ZBTB4, CLTC, FTSJ3, SARAF, PRAME, SUMO2, TAP1, NOP56, CTNNA1, ZNF697, ATF6, PCLAF, ARHGDIA, MYO1B, SALL1, SUZ12, TDG, HIPK1, ZNF317, BCL11B, ANAPC4, RBM8A, ESYT2, HNRNPM, SETX, BMS1, ZNF24, LYZ, SF3B1, ZEB1, DNAJB2, H3C15, AHNAK2, ZBTB38, ATAD2, RNF4, FANCM, CYCS, RPS3, SAMHD1, ZNF202, ZNF770, WDR36, NFAT5, RAB7A, DDX23, NCBP3, NPM1, GAPDH, RAD18, PSMD4, TOP2B, ETV4, TMEM129, IFI16, UTP14A, LAMB3, CHMP4B, DMAP1, CCDC50, EXOSC2, ARID4B, CBX3, KRR1, CENPC, KIF18A, MAFF, RPL11, PATZ1, IMPDH2, SON, PNN, SART1, GLYR1, ADNP2, NAB1, OSTC, ZBTB9, FOSL2, TNFRSF10B, RBBP8, ZNF827, DDX5, H4C1, WDR43, SNRPB2, PWWP3B, KNOP1, ZBTB2, MYH9, NES, CENPU, RUVBL1, PSMA2, ESF1, RNF168, MED16, ZNF473, ATF4, EHMT2, DGCR8, CHD4, THAP11, PHF14, SEC61G, STIP1, ZNF160, LRPPRC, MIS18A, BNC2, NOL10, KDM5A, C1D, RBM12B, CIZ1, MDC1, ZBTB10, POLR3D, MYEF2, DNTTIP2, WDR3, RBM19, NKTR, H1-1, PPIG, EXOSC9, RBBP6, MVP, KDM5B, HIF1A, RPS7, FYTTD1, TSPYL2, SUDS3, PSMA5, RESF1, PHF23, EFTUD2, WDR75, ZNF148, TRIM28, HNRNPU, TCF20, ZNF397, STAT1, NOAZFP, FIP1L1, PHIP, RBM33, USP3, SERBP1

Column: 41467_2017_1900_MOESM7_ESM.xlsx-Sheet2-Gene_names
Caption: Proteins identified by the RNF**4**  Supplementary Data 4
Genes (10): NSMCE2, ZNF451, RNF216, TOP2A, RAD18, PIAS1, PIAS2, IMPDH2, PIAS3, SLFN5

Column: 41467_2017_1900_MOESM6_ESM.xlsx-Stats_-_RNF4_Bait-All_GGs-Unnamed_2
Caption: Next, we identified RNF4-TULIP targets by mass spectrometry (Fig. **3**)  Supplementary Data 3
Genes (1182): MGST1, GPI, YIPF3, ZNF696, CDX2, EMC6, TFRC, PPP2R5E, MYC, BNIP1, SOAT1, RPL4, SYMPK, ZNF322, SLC39A11, RPL5, LMNB2, PTBP1, PRICKLE3, CD276, XPO1, ABCD1, MAZ, PRPF38B, LMAN1, VAMP7, TECR, ABLIM1, ZNF473, LYZ, TXNDC12, TEX264, SCAMP3, CEBPZ, PIGK, LPGAT1, TBC1D5, SSR3, ATP6AP2, H1-2, RAB7A, CD44, FOXJ2, YY2, ACTB, FAF2, RPL29, URB2, TAB2, MCM7, SF1, NUS1, CLASP1, TAF2, STX12, PML, CHERP, CNEP1R1, EFNB1, FBRS, EMD, RERE, TXNDC15, ZFP82, EFTUD2, FLYWCH1, DOCK7, NSDHL, HINT2, RSBN1, APMAP, RPL19, FAM241B, SPTLC1, KMT2E, HNRNPH3, PXMP2, NSMCE2, ENO1, KPNB1, GAPVD1, RSF1, SHANK1, GPATCH8, SLC39A6, BAX, RAB5C, HLA-A, USP34, RAD18, PLGRKT, ZNF768, RAB8A, SSR4, MTDH, LRRC59, ZNF566, TBC1D24, TMEM201, TNPO3, PDIA6, SP100, ZSCAN12, PARVA, MGST3, LAMP1, TAP2, SLC25A5, DCAF1, SLX4, NOTCH2, RPTOR, ABCB10, SLC4A7, NCAPD2, FBL, PSMD1, RAB2A, NCLN, PARP1, CLPTM1L, ITGA5, CDC50A, GLG1, PTDSS1, IFI16, TWSG1, EBP, FAM3C, ZMYND11, ZNF668, MBOAT7, FNDC3A, GPC6, MIA2, CLCC1, RETREG3, CALML5, HERC4, BCLAF1, CALR, SF3B4, ZNF263, ZNF652, RPL32, FDFT1, FLOT2, SUMO2, DDR2, REPIN1, NCAM1, DSP, LETM1, CA12, PIAS4, ZNF143, FBXO11, TMUB1, APOBEC3B, ZNF597, WFS1, WDR36, DAD1, AGPAT5, RER1, VAPA, CAMK2G, ELOVL1, DDRGK1, PHB2, ERGIC1, CAVIN1, MRPL27, ZFP90, TEX10, LTAP1, ARF5, EI24, NOC3L, RNF168, FAM76B, NDUFB8, NPM1, CCNT1, GTF3C3, ZNF845, UBE4B, DSC1, H2AZ1, PCDHB5, RMP64, PSMD6, QSOX2, CCNT2, RHBDD1, SCARB1, NAA35, ZNF468, SLC27A4, PDIA4, POU3F3, GLE1, FGFRL1, SOD2, SLC2A1, ESYT1, AP3D1, BCAP31, IL17RA, FADS2, SAFB, EPHX1, RAB8B, ZNF850, ZNF485, PLSCR1, HNRNPU, WDR74, MAN1A2, TIMM21, RPL3, INTS1, IGF1R, RAB1A, AHNAK, NCKAP1, RLF, THAP12, DHX15, UTP4, EEF1D, RPL10A, RAB10, CD9, KRT2, TMX4, MEPCE, SLC39A14, MGAT2, PWP2, HNRNPK, FOXG1, H1-10, RIF1, RPN2, DNAJB12, RNF4, USP6NL, CYC1, CD59, NRM, MTCH2, RPL23A, EBNA1BP2, ZNF283, DSG1, TCF20, MAGEA1, ATL1, TAP1, NOC4L, PSMC5, GRN, PNN, NOL11, GLI2, LBR, TNKS, GOLM2, P4HTM, MFN1, H3C1, CENPC, REEP5, HMGB1, DHX9, PAFAH1B1, RNF216, ZNF189, IMPDH2, PPP6R3, TBC1D20, GSE1, CANX, NUP155, ZNF518A, MACROH2A1, AUP1, CHAMP1, H4C1, SYNGAP1, SEC61B, CSE1L, FUT8, CDIPT, ZNF250, PEX26, RPL21, SENP1, NUP107, OTX1, ATL3, ERC2, EMC3, VGLL3, COX6A1, RPL24, YY1, RRP1, PLK2, DCD, ZNF644, MORC3, NDUFS6, BAK1, CNOT1, TUFM, CENPI, SPCS2, RDH11, TMED10, CYP51A1, LEMD3, CREB5, C6orf120, RFX1, ATP5F1B, HOXA1, TNFRSF10B, USE1, PBRM1, POR, CCSER2, SLC7A11, TMED9, ZNF22, ZNF581, MCAM, USO1, ZNF707, PPP4R3B, DYRK1A, GAPDH, ZNF281, CPD, ADAM9, DAG1, TBCD, PHLDA1, VPS52, ZNF436, GHDC, SLPI, CBX1, CBX5, FBN2, SMARCC1, TMEM38B, BRAT1, KPRP, GTF3C4, PLP2, KTN1, NUP85, ZNF512, TMCO1, H1-0, PEX13, TMEM165, ZNF532, THOC2, HSPA5, PLRG1, CASZ1, PARL, CDKN1A, EXOC4, COX15, ATP6V1H, CBX3, ITGA2, B4GALT1, KIFAP3, ABHD16A, NOVA2, STAT3, HNRNPC, STOM, SIGMAR1, LOXL4, RPS8, ZNF740, TFIP11, DERL1, UBAP2, ASPHD2, LTF, RPLP2, INTS2, NUP43, ARL6IP6, DUSP11, ALCAM, ZNF16, FAM20B, CRELD1, ZCCHC7, PLEC, EXOC8, EMC8, CYB5R3, TMX1, PVR, WAC, SEC62, EEF1G, HACL2, CCNL1, DCAF13, MIA3, PTPRK, AMFR, MYBBP1A, DHCR7, WASHC5, CBLL1, SLC67A1, TMX2, AFG3L2, METAP1D, ZNF362, FLNA, GEMIN4, RPL27A, ANO10, PIAS2, SRPRB, PRP4K, NCSTN, SMARCC2, HLA-C, LRP1, STIM1, HEATR1, MED16, ELOA, EIF3L, IQSEC2, HMOX1, DDX5, ABCB7, ZFP62, NUFIP2, RPS7, TMEM9, ZNF808, CNTNAP1, PES1, HERPUD1, PSMD3, ARID1B, SCAMP2, SOD1, SLC5A6, AMIGO2, NCBP1, TXNDC5, RABGGTB, FAM111A, TUSC3, TBC1D10B, WDR18, GATA3, ATF6, ATXN2L, ARID5B, NOP9, RANGAP1, RPL10, MRC2, WDR33, TMEM41B, IGF2BP2, SUMO3, MAF, COMT, LDLR, MCAT, ASPH, EIF3I, DDX42, AXIN1, HSPB1, PSMA2, ITGAV, BMP2K, VTI1A, NUP188, UIMC1, C1orf35, ARL1, MAGED1, LAMB2, PIAS1, MAD2L1, ZNF502, AUTS2, PHF6, PCID2, MAGT1, XPC, LAMP2, TMEM167A, TOP1, ZNF587B, TTYH3, CHD8, LCLAT1, DEGS1, PIP, NDUFB3, LMNB1, TOP2B, CCNY, CLTC, RARS1, DNAJC1, NDC80, MLEC, ZNF239, GALNT2, FASN, LEMD2, INTS5, CDC20, AQR, CASP14, SEC22B, PIGS, SUN2, HIF1A, TPI1, SMC6, SLC1A4, USP13, STX18, ORC3, PGRMC1, RUSF1, ZNF609, ILF2, RHOG, MGAT1, PREB, ATP2B1, SLC30A1, ALG9, HNRNPA2B1, ATF4, ATP6AP1, STT3B, JMJD1C, FABP5, PPP2R5C, PGRMC2, RAB34, TCOF1, MORF4L2, SLC30A7, RPL7A, ZNF417, TM9SF3, TJP1, ZNF460, RPL13, TMT1B, FAM234A, IGSF8, ZNF525, TBL3, ZNF227, ING3, PSIP1, MED23, NDUFB11, WDR1, TMTC3, H3C15, JAGN1, ZBTB33, GOLT1B, GNPAT, PODXL, SLC39A10, STAT1, ALDH3A2, C6orf89, EMC4, ZMPSTE24, AAAS, MAN1A1, AGPS, VAT1, GNAI3, EPHB2, SEL1L, UQCC1, ATP1B3, LSG1, TOP2A, SF3A2, SP140L, CTNNB1, KRT18, NNT, SCARB2, RPL35, MT-CO2, NOP14, GTF2A1, SAFB2, SIRPA, MFN2, PPP2R5D, RPN1, RBAK, CKAP4, ATP1A1, MNT, CD40, DNAJC10, NR4A3, TM9SF4, PKM, ONECUT1, XRCC5, CDC42, LOX, PRKDC, VEZF1, AFDN, LMAN2L, ZNF813, ZNF687, ZNF142, HNRNPA3, RANBP2, GTF2H4, SPTBN1, TMEM65, HSPA9, CAV1, HSD17B12, RAB18, CADM4, PDS5A, RBBP6, ZFP37, THRAP3, TBC1D23, STX3, HSPD1, RAB5B, VMP1, NOL6, LAMB3, STX7, SLC3A2, HSD17B11, ZNF146, SF3B1, PEX16, FASTKD5, ITFG1, HNRNPM, ZNF629, MATR3, RNF149, TBC1D15, SART1, RPL8, MAFA, UBE2I, SURF4, ZFC3H1, SEC22A, ZEB1, ACTN4, NKD1, TP53I11, RNF111, GOLGB1, KMT5A, ENDOD1, USP3, AP3S1, ARL6IP5, ATP2A2, NELFB, TPBG, GLI3, ZNF451, NFXL1, CBX4, ZNF420, CLK1, GEMIN5, DSG2, CYP20A1, ALG5, INTS3, IQSEC1, GPAA1, SLC27A1, ZNF697, ATL2, ACSL5, SMC5, RAB11FIP5, TMEM237, CERS2, PPIA, JAM3, SRRM2, CLUH, NFASC, CEMIP2, ABCD3, ZNF260, YIF1A, UBIAD1, IGF2R, VIRMA, P4HA2, PDGFRB, HCFC1, MECP2, NLK, HACD3, LMNA, NOP58, RPL27, ITGB5, OMA1, AXL, MSMO1, RMND1, ERLIN1, RPS6, WDR3, TNPO1, SV2A, CHD1, DCBLD2, RPL31, HSDL1, ADPGK, ZNF205, TMEM209, OXA1L, ZMYM3, NDUFB5, TSPO, GLI4, PDLIM7, ITGB1, HNRNPR, DDB2, HAGH, ONECUT2, HSPA8, CCDC50, ICMT, RRN3, ADAM17, ZNF771, SMPD4, SLC7A5, PEDS1, L1CAM, ACVR1, THEM6, TMX3, RAB21, IPO7, MOGS, GDE1, SNRNP200, RAB27A, DLGAP3, DNTTIP2, FADS1, ZNF462, TMPO, ZNF664, LSR, GRAMD1A, ZNF574, MGA, SYVN1, ABHD6, S100A9, RB1, MTX1, ZNF467, PIAS3, SELENOS, SQSTM1, RNF185, ZKSCAN1, SLC35E1, NUP205, SCD5, RPS18, BLM, ZNF320, RPL36, ARL6IP1, SEC63, TENT4B, NDUFA9, SLC7A1, ZNF646, PSMA5, GPC1, EPM2AIP1, SNIP1, RPS24, LMAN2, DHRS7, LGALS1, BCL2L1, GPX8, NUP93, RTN4, PRNP, TOPORS, CD46, IGSF3, MORF4L1, ZNF800, VRK2, TIMELESS, GOSR2, KIRREL1, CXADR, ZNF765, NCEH1, CA2, CD47, CPSF7, HSP90AB1, TMEM205, RPL18, NCOR2, ZFPL1, SLC39A7, ADISSP, CYRIB, SACM1L, VCP, RTN3, RBM7, DNAJB2, TMEM129, ZMYM4, TMEM109, XPO5, CYCS, FASTKD4, CYBC1, TMEM33, NCAPD3, JUP, EEF2, ITGA6, FLOT1, NONO, RAB11B, HNRNPF, CKAP5, CYFIP1, PRPF8, NAA25, LIMD1, ESYT2, PTRH2, GPAT4, VGLL2, LRRC8E, REEP4, ZNF316, ZNF608, NIFK, STRIP1, ZNF691, PLOD1, CAMLG, SLC75A1, BRD4, SDAD1, HJURP, CDH2, SUN1, ATN1, RAB35, GHITM, STX8, CMC2, GALNT7, TMEM214, SGPL1, LPCAT4, AP2A1, QPCTL, SCCPDH, SDF2L1, CYB5A, MICAL2, NSFL1C, TP53BP1, SLC12A2, RBM15B, PDIA3, CCDC85C, HOXA9, MIS18BP1, SEC61A1, CD151, PTK7, LMF2, SUMO1, TMUB2, COPZ1, ZNF286A, SEC11A, DNAJC13, VAMP3, SLC30A9, BSG, PTPRF, GNAS, MKI67, CTSC, SIN3A, AHCTF1, H1-1, AP2A2, BCAP29, ZNF319, ZNF280C, RAB14, NOP2, MAGEA12, FANCI, RPL18A, PKMYT1, P4HB, OSBPL8, ERGIC3, UBE4A, FHOD1, TRA2A, BCAM, LPCAT1, SARAF, XPO7, HNRNPA1, AMOT, ELMOD2, CIP2A, CD70, YTHDC1, RBBP7, PTGFRN, VDAC2, VPS35, ALDOA, PRAME, WASHC4, SLC29A1, CHD2, ZNF711, PSMD2, ZIC3, ERCC4, ATP2C1, ABCF2, CD81, YIF1B, CADM1, PPP1R10, SPCS3, RPS23, ZNF384, NUCLEOLIN, NDC1, PROCR, PEX11B, SLC1A5, ATP1B1, GOLGA7, ANTXR1, RBM27, PHF3, LRPAP1, TCF7L2, SBSN, PEX12, STEAP3, INTS8, ZNF275, IPO5, PIGT, OCLN, ZMYM1, UBAC2, TSC22D1, DDOST, ZNF407, ERGIC2, CAT, SLC16A1, SCAMP1, PTRHD1, ZMYM2, RRP12, NKD2, CDK12, GLIPR1, RCN3, VAPB, SREBF1, SQLE, FOXA2, ARL8B, PCLAF, UGT8, GOLIM4, REEP6, MPZL1, DCLRE1B, ORC2, HAT1, AP2S1, CYFIP2, GANAB, LRCH1, EIF3E, RPS3, IPO8, CBL, STX5, MTPAP, PRPF40A, SDF2, ITGA3, LANCL1, NUP210, ANAPC1, CADM3, DHFR, RINT1, GBF1, PELP1, ZNF70, USP42, GDPD1, ZNF24, DGKE, PODXL2, CSPG4, IRS1, PSMD4, EXT2, HNRNPL, SOWAHC, GZF1, RPL15, NOM1, SLC25A3, BAZ1B, ATRN, VPS35L, ZNF551, LAMC1, COPB1, MCU, TMEM106B, CTCF, ZNF12, MCUB, CLPTM1, VIM, MXRA8, ZNF160, STX4, LSS, ZNF655, PDS5B, XPOT, MTCH1, DPY19L1, HSP90B1, RRP1B, ZNF106, TSN, HM13, FNDC3B, ZNF773, ANAPC4, TRIM28, TMEM43, IPO9, YBX1, NUP160, COX4I1, PRAF2, HLA-B, GOLGA5, ZNF317, ITPRIP, GALNT14, FADS3, TMEM132A, HNRNPD, CYB5B, MED24, RPL14, PLXNB2, ACSL3, PPP1R8, SPCS1, SLFN5, ORC5, FLNC, SFPQ, RBM33, RSPRY1, TBC1D4, TSPAN9, EIF4G1, ZNF184, HMOX2, POGZ, PBXIP1, VTI1B, GGCX, TDP2, M6PR, HINT1, TMT1A, FAR1, RNPS1, PHB1, TMEM97, CITED2, HP1BP3, IARS1, CHD4, NOC2L, ALG1, SERPINH1, ZNF329, UTP18, ADAM10, ZDHHC5, C5orf15, FAM241A, ABCB8, SCD, STT3A, AAR2, AGTRAP, ACTN1, ZKSCAN8, ATXN2, PAFAH1B3, ATP5MF, FASTKD2, VMA21, DTX3L
